Paper: PMC8540374
Gene lists read by software from the paper's tables and supplementary files (Rummagene). Names were converted to human gene symbols, whatever the organism studied; row order is not kept.

Column: life-11-01047.nxml--Antibody
Caption: perform IHC for four MMR proteins (MLH1, PMS2, MSH2, and MSH6), p53, and PD-L1 (**Table 1**)  List of immunostains usedMLH1PMS2MSH2MSH6p53PD-L1
Genes (5): CD274, MLH1, MSH2, MSH6, PMS2
